Paper: PMC5824844
Gene lists read by software from the paper's tables and supplementary files (Rummagene). Names were converted to human gene symbols, whatever the organism studied; row order is not kept.

Column: dsx039.nxml--Parental_gene
Caption: and involved 150 known miRNAs (The top 10 of these circRNAs were listed in **Table 2**)  The top 10 differentially expressed eciRNAs with miRNA binding sitesSVILTNNTAF8RBFOX2TNNT3ABI3BPFGFR2GPD2
Genes (8): ABI3BP, FGFR2, GPD2, RBFOX2, SVIL, TAF8, TNN, TNNT3
